Paper: PMC7351663
Gene lists read by software from the paper's tables and supplementary files (Rummagene). Names were converted to human gene symbols, whatever the organism studied; row order is not kept.

Column: main.nxml--Mains_enzyme_transporter_involved
Genes (5): CYP2C19, CYP3A4, CYP2D6, CYP1A2, UGT1A4
